Paper: PMC7953944
Source: Rummagene, which extracts columns of genes from supplementary tables. Genes are given as human symbols even where the study used another organism, and not in the table's order.

Column: 11192_2021_Article_3933.nxml--2020_2
Caption: Tables **5**  Top-ranked genes in terms of the collaboration index (CI) in 2020 COVID-19 literatureTMPRSS2SpikeRdRpIL-6CRPC-reactive proteinCD4CTSLACEIL-1
Genes (6): IL6, TNF, CD8A, IL10, CRP, CD4

Column: 11192_2021_Article_3933.nxml--2020_3
Caption: Tables **5**  Top-ranked genes in terms of the collaboration index (CI) in 2020 COVID-19 literatureTMPRSS2SpikeRdRpIL-6CRPC-reactive proteinCD4CTSLACEIL-1
Genes (7): CRP, BSG, CD8A, TMPRSS2, CD4, IL1B, IL6

Column: 11192_2021_Article_3933.nxml--2020_4
Caption: Tables **5**  Top-ranked genes in terms of the collaboration index (CI) in 2020 COVID-19 literatureTMPRSS2SpikeRdRpIL-6CRPC-reactive proteinCD4CTSLACEIL-1
Genes (7): CRP, IL6, TMPRSS2, IL1B, CD4, CTSL, ACE
